Paper: PMC1934372
Source: Rummagene, which extracts columns of genes from supplementary tables. Genes are given as human symbols even where the study used another organism, and not in the table's order.

Column: 1471-2164-8-211-S1.xls-Table2-Unnamed_5
Caption: collection of 48 individuals of various ethnic backgrounds. For a reference panel, we used **1**  Additional file 1All 21568 duplicated and deleted SNPs. This table lists all 21568 detected SNPs. Included in the table are SNP ID, genomic coordinates, frequency of deletion/duplication, and the gene harboring the SNP  Click here for file
Genes (1651): NBEA, MRPL13, CTNNA3, ZNF423, ZNF385D, ST3GAL1, ERRFI1, AP3B1, FYB2, FOXP1, DNER, RALGPS2, TRIO, VPS13C, SFMBT2, TRPV3, MTG1, MED30, MS4A2, DPP10, CHST9, PBLD, CILK1, NCBP3, GAREM1, LRP1B, KIAA0753, BTBD7, ZNF532, SPPL3, SYCP1, BCAS1, FRAS1, SLC38A2, NUP153, ITGA11, HAO1, PPP3CA, RRP15, SAMD13, TNK1, ISX, ST6GALNAC3, MTHFD1, PRKN, ZMAT4, UBE2E2, DDO, TBC1D14, TRPM8, FKBP9, KATNIP, ABR, ZFP64, MTHFD2, LTBP1, NRP2, RECQL, SLC7A11, PLPPR4, MPHOSPH6, UBE2W, RRH, EYA1, VPREB1, PSG1, PLXDC2, ITGB8, ZNF420, CTSO, PTGES3, EMB, SUZ12, LMBR1, GPC5, ATP13A5, SEC62, LRRC3B, ZNF625, ARG1, MYO1C, DDX59, PSG4, WDR19, ADAM28, ZNF488, FCGR2B, WDFY1, CSMD2, JAZF1, LNX1, INKA1, SLC8A3, ERCC6, CCDC88A, BMPR1B, CDH8, RORA, MTUS1, BAGE4, SPATA22, CNTROB, SAT2, TBL1XR1, SERPINF2, RSBN1, PDE4DIP, EYS, PRC1, TAGLN, MTMR7, ARNT, CACUL1, ZBTB20, ADH7, NIPA2, CABIN1, CPLX1, SH3PXD2B, OTOA, MYO3A, KSR1, USP12, NECAB1, NAA15, AVEN, SCO1, GPC6, SIPA1L2, ARID1B, INIP, N4BP2L1, SHTN1, RASAL1, GOT2, MDGA2, IL4, ARHGAP29, MEOX2, CNTN6, ADAMTS18, YARS2, SETDB1, MGAT5, EPS8, RNF32, KCND2, RFFL, DLGAP1, AADAC, PKD1L2, TGFBR2, CC2D1A, ORM1, ATP1B2, SV2C, UBR7, ISM2, ZNF331, CLK4, HADH, TMBIM6, TMEFF2, CCNE1, DNAJC15, RCAN1, NSF, DOCK3, ACAA1, ASTN2, TUBGCP5, MEGF10, MAP2K4, GHR, PSKH1, CST7, TPRG1, SCN10A, LRRC28, GTF2F2, QSOX1, TJP2, CDKN2A, MAGI2, PDS5B, P2RX5, KCNH8, SLC2A13, LRFN5, HRH4, NGF, ANK1, HIGD1B, KCNT1, EDNRA, TNIP1, CDH2, ASAP1, ZNF282, RERG, KRT34, UBE2G1, LGI1, PDCD1LG2, GPR39, SLC44A5, ITPR2, WDSUB1, PLCG2, PHAX, CYP2E1, DCC, LIN52, CDK8, ACVR2B, FAM3D, FAM184A, KIF13A, CSPG5, TRDN, SAR1A, FHIT, NUDCD3, ADAM19, GRIN2A, ZNF577, KRT7, SYCE1, SOFU1, DSCAM, FUT8, MUC21, ZNF263, PTPRT, IL1RAP, INPP4B, CDK10, ANLN, GLT8D2, ZNF613, RSPH14, PDE10A, DSC2, PSMB4, SPTBN5, SCN3B, TTC33, RCOR3, TMPRSS13, CPNE8, RCC2, ESRP2, ARID1A, OR3A2, DNM3, H3C4, CLVS2, H6PD, UBOX5, NPY1R, CYTH4, CREB1, HIF3A, RAP1GAP2, HACD3, NETO1, MPRIP, PHF20L1, ANKRD44, CACNB4, ST8SIA4, SNAPC4, FRMD3, CCNY, SLC24A2, PCDH15, SCUBE2, XAF1, ST3GAL3, ITPR3, MSH4, NRG1, ALOX12, TRPC4AP, SULF1, CNTN4, PAX7, PLA2G15, DMGDH, ACSL3, ART3, ANK2, PDE1C, CRK, TMEM65, ATP10D, CREBBP, DNAJC10, ASPA, BANP, ZFP82, KCNQ3, MTBP, SIDT2, CYFIP1, ADGRG7, RP9, LHX2, PUS1, FCRL6, PKNOX1, RSBN1L, DEDD2, HECW1, VWA8, DDX21, PRKG1, QTMAN, PTCH1, ENKUR, RBFOX1, KCNMB2, CRNKL1, CAMK2D, CDH23, MED31, ANKRD45, BCAS3, KCNK5, LSM14A, MBP, SLC22A5, NLGN1, MTNR1B, AGPAT5, TNFRSF19, SLC30A9, C10orf53, PSG6, ARHGAP22, PTPRE, MLLT11, MEIS2, ERBB4, SUSD4, ITFG1, STIP1, PLEKHH2, TFEC, CDC14A, ANKRD17, NCOA7, CLIC5, SLC20A2, KLHL36, RPS6KA2, KCNJ16, MGLL, CHN2, ZNF304, UBR1, ELOVL6, ERI1, FUT9, ARHGEF18, MDC1, PDE11A, CATSPER4, CYP4F12, ADAMTS5, PLSCR3, RASSF9, FNDC3B, RAB31, ESR1, FMNL2, PTER, MAP2K5, GOLPH3, POGZ, IL20RA, CCDC7, ABITRAM, HSD17B2, NINJ2, MTHFS, STAT1, DLG4, FBH1, C1orf87, MACROD2, NEIL3, DACH1, PSMA2, SLC15A4, THNSL1, GDF3, RABGAP1L, ZCCHC2, BRD10, KALRN, CHL1, TRAPPC8, F13A1, TIMM22, CFH, PYGO1, ZNF211, STXBP6, EPHB1, TXNDC12, ZNF385B, SLC25A17, FRK, STK10, ELF1, SOD3, LSM6, HMBS, PDZRN4, TOR1AIP2, NBEAL1, SESN1, CTNNAL1, GFI1B, PDPR, SLC1A7, RFX1, DNAH5, CAMTA2, GABRG2, VDAC3, KHDRBS2, LARP4B, HHLA2, RIT2, RIN2, ATG4C, CDK14, NSMCE2, SGCZ, MC2R, RAB27A, NEK11, CAPZB, ZFPM1, VGLL4, SH3GL3, TLL1, ERC1, PLPP3, MAK, TP53, TG, GAN, ITGAE, RAD51B, MAD1L1, HSD17B12, DOK6, KIRREL3, ERO1B, TCERG1L, CENPK, NME7, MRGPRX1, EXO1, KLHL14, ABI2, FOXM1, RAB6A, TMEFF1, PSG5, DOCK1, JAKMIP1, DUSP22, EXO5, EPHA3, MYO16, CDK15, MYH3, PGM5, SLIT1, MIMS1, METTL9, LRRC39, CYP2B6, PRDM15, SYT17, PRKAR2B, DPYSL2, GSDMB, FGF5, KCNC4, ADARB2, MCPH1, STN1, FCRL5, LIPC, PDZD2, RAB1A, FXYD3, TPTE2, CDC37L1, SRRM4, SERINC1, OLA1, SH3GL2, NRAS, PCMTD1, PIP4K2B, RTN4IP1, BRD9, CELSR1, TXNDC11, TPK1, ADAM10, TRAK1, MLYCD, POTEB, AMPD1, PLA2G4C, SLC35F2, TBX5, SDR42E1, MRM3, SFSWAP, ME3, SLC13A5, CNTNAP4, CDH12, CBLB, PADI6, MICA, EIF3E, ZNF239, INVS, CNTNAP2, ZFAND4, BABAM2, PLD3, OMA1, FBXO11, ZMYND8, SNX16, AGBL3, FHOD3, ST6GALNAC5, FLNB, KIFAP3, ASIC2, PDCD6IP, SLC25A26, JPH2, FBXL20, ZFYVE28, PMS1, VAPA, CSDE1, APBA1, RELN, RBMS3, NTRK2, KIF1C, DNAJC6, LHFPL3, PIGF, MERTK, SNX24, FOCAD, IGSF21, MINK1, ABCA8, LRPPRC, CYLC2, UTRN, FPR3, YAP1, NPL, WFDC3, CSF3R, TBC1D10A, PITPNM3, ABCG2, GALNT13, CLNK, STRN4, SDCCAG8, GLP1R, ATXN7L1, NELL1, MEAF6, L3MBTL3, NLRP8, XPA, PRKCH, SLC43A2, RTN4RL1, NCALD, ST14, CETP, SORBS2, DGKB, DNAH9, ITGBL1, LIFR, KCNAB3, SEC23A, FLRT2, CNGA1, SLC43A3, DARS1, ANO3, PARD3B, ATP8A2, BAZ2B, ABCC4, FNBP1, PLA2G4A, DLG5, FAM13A, DSC3, PLAC9, DNTTIP1, ZMYND15, GNA15, BCO1, CNTNAP5, GRID1, PSPC1, SMAD2, IFI27L1, PLD1, ARHGEF26, DDX24, CES5A, CRISPLD2, MUC7, KCNH7, KLHDC4, PIK3C2B, OSGIN2, MTSS1, GPR83, HPSE2, SLC2A8, CADM1, RAD23B, ZBTB4, FCHO2, PTPRK, MRO, ESR2, PRDM9, TEX9, HOXC9, CTIF, TUT4, EAF2, CIDEC, SLC9A9, MET, ETV1, SGTB, YBX3, TBX15, PDCD4, RALB, ZFPM2, SPRED1, TMEM183A, TNFSF11, TNS3, RYR2, TARBP1, ZNF510, PDE7B, NMI, ARIH1, ANAPC5, CABLES1, GIPC2, TRIM38, IFT38, CEP128, TNIK, RAB22A, FA2H, PDS5A, DLC1, STX3, KCNIP4, CALCRL, ZFAND6, HDAC4, KNG1, GTF3A, AIG1, CCDC33, ADAMTSL3, RPA1, KRT38, FGF12, NEDD4L, AOAH, KCNK2, LARS2, BCL2L11, SQSTM1, CMIP, UPK1B, TMPRSS11F, RSPO3, ZNF397, COL12A1, PHACTR1, SATB2, RDH12, DROSHA, HIVEP1, PLD5, SS18, TINAG, STIM1, PIK3R3, PADI4, DLG2, PLEKHA7, OR3A3, ZC3H18, RUNX1, UPK3B, EMC8, VIRMA, AGPAT4, VPS13B, MMP15, IGFBP4, AP4E1, FGFR2, COL19A1, NELL2, IL7R, MCC, BCL2L1, FRS2, SLC7A1, JPH3, SLC6A17, EPRS1, LRRC8C, PTPRU, DEPDC4, TACR1, FYN, LIPI, HDAC9, NF1, SLIT3, PDSS2, RSPH6A, GC, CCDC62, CTDSPL, KSR2, RGS7, SLC10A7, ANKRD6, IMPG1, ABHD17B, GUCY2D, POFUT3, AFF3, LPP, RBM23, RAE1, KCNQ5, GABRB3, FSTL4, ADGRG6, RPH3AL, CTNNA2, PACS1, NOS3, OPCML, GRM8, ZNF615, SPATS2L, DCHS2, MYLK, CLIP1, DLG1, LMO7, OSER1, CCDC178, DOCK4, FLT3, SPIRE1, MYO3B, PDE4B, LGR5, AKAP3, NEBL, ACE, ELP3, MELK, ADGRB3, NPHP1, TCF4, MECOM, SLC44A3, COA6, SELL, ONECUT1, NSG2, ROCK2, SLC25A21, SERPINF1, SLC35F3, CSMD3, NIT2, DRC4, IGF2BP2, NAALADL2, CAMKK1, SCIMP, LSAMP, NRP1, DCLK1, EPB41L3, PLXNA2, ZNF354A, CACNA1G, RPTOR, NAA16, PKN2, DPY19L2, RGS6, PARP1, RAB28, SMOC1, GOLGA5, OSGIN1, ZNF497, ZNF521, DERL2, ZNF676, COPB1, CAMKK2, PLA2R1, ZNF134, DTNA, B2M, ALOX5, ATP2B2, GPNMB, CD22, TTN, AOPEP, TTC21B, DGKI, SLC7A5, PTGFR, BARX2, AUTS2, AGTR1, DYNC1I1, GAR1, ALG14, ZNF276, ADAMTS6, SORCS3, BTN3A2, SORL1, PML, PPIP5K2, GRM5, MLIP, CNTN5, NBN, MCTP1, COMMD10, SPATA20, MIPOL1, PDZRN3, SCD5, SDK1, CD101, KLHL5, RORB, AMPH, MAP4K3, CNBD1, CHRNA7, ETV6, MRPS17, LILRA6, MAPK1, ZFHX3, PLD2, GREB1L, SENP3, EDRF1, BNIP2, OTUD7A, RGS7BP, WWC1, KCNB2, C9orf85, NRXN3, ASAP2, CCDC102B, VPS13A, SLC12A8, MNS1, TMPRSS3, OR1A1, PCSK5, EEFSEC, ESRRG, TRPV1, PIP4P2, YWHAE, JAM3, BNC2, BAHD1, NAB1, BMERB1, EXOC6, RGS17, TRIM68, RASAL2, BMP6, KCNT2, ERCC2, SLC52A1, RB1CC1, HNMT, APBA2, FRMPD2, INHA, CMKLR2, CHI3L2, WDFY4, ZDHHC17, SYNE1, MCOLN2, HRG, GDPD5, CDH15, MAD2L2, NXPE3, ANTXR1, STK32B, LDLRAD3, NXPH2, AFG2A, AKAP13, MAGI1, ATL2, GDI2, ZNF638, BTAF1, KCNMB3, COTL1, ZFP3, CSMD1, PKIB, CYP4Z1, ADAMTS9, IRAK2, USPL1, ANKRD28, ANKRD12, BRINP3, DENND4C, MACROH2A1, ZNF407, CAMKMT, ZNG1A, TBC1D22B, MRPL48, CDKL2, CARMIL1, NFIA, RABEP1, KIAA0513, CDH13, ZNF804A, CD2AP, PRTFDC1, MND1, SYMPK, ACACA, METAP2, SLC17A1, SERTAD2, CSGALNACT1, TSNARE1, ALG8, PFDN2, OR52E5, SNF8, PTPRG, ADCY2, TBC1D4, ADAM12, ANKFN1, FBXL7, CERS6, DNTT, AGBL4, ZNF136, ADPRM, SPAG6, PCDH9, MYO5C, CAMTA1, P2RY1, PRODH, FAM13B, SAMD4A, PTBP3, MICAL2, UACA, KCNG4, C1orf21, SERBP1, EP400, NXPH1, PLAAT1, RUNX2, SLC8A1, CRHR2, KCNMA1, ST8SIA6, TMEM87B, DHX33, SLC18A1, HECTD2, TFEB, SNTG1, BCAR3, MLLT1, PLCL1, NRF1, POMT1, TMPRSS11A, CDH22, CAMK1D, IGF2R, TM9SF4, SGSM2, PTPN1, MAK16, ENTPD1, LIMK2, BTN1A1, RNF13, ELAVL4, LIG3, CD38, CACNB2, BRCA2, VPS37C, LMBRD2, ZNF148, HECW2, CRTC3, DEFB1, RASGRF2, EPHA5, GNAI3, SPTLC2, ADH4, USP6, ARHGEF3, AVPR1A, MNT, PRSS38, MMS22L, FBXO39, OTUB2, ATP2A3, RPS27L, ISOC1, NTNG1, NOX4, TC2N, NDEL1, GEMIN4, ARHGAP15, NIPA1, CPQ, ADAMTS3, FCGR3A, CDH10, NDUFA12, OLFM3, FANCD2, IMPG2, FANCA, DGKG, FBXO9, PGC, NXN, PBK, KIAA0040, ULK2, FBXO17, SLC26A5, PRAME, HERC4, ALDH1L1, SEC14L2, SLC25A13, ADGRV1, ARHGAP24, STK24, CLDN11, TRAF3, ZCCHC24, CA12, DOCK5, PRKD2, NRG3, PITPNA, ATP1B3, KRT18, FBXL17, KLF3, CA10, KLHL1, FHL5, CIBAR2, MPPED2, TCF12, B3GALNT2, MOB3B, GPR176, SUCLG2, SORCS2, RNF17, STON2, SLC4A5, PRKD3, ADCY8, LILRB3, UBR4, GALNT18, SLC2A3, SPOCK3, CACNA1C, DPYD, ZDHHC11, ANKRD36, TREML4, SMARCA2, RAPGEF4, NOS1AP, SORCS1, GNA12, RAB3C, CHRM2, NVL, RNF150, FANCC, TIMM21, AKAP7, P2RX1, DOCK8, SOX5, RAI1, GLG1, EPHB6, CCDC186, POLDIP3, CCT2, CCDC12, NUDT3, TOP3B, SLC4A11, BTNL9, NUDT9, OR51F1, EIF5A2, INTU, OSBPL11, R3HDM1, ATP1B1, WNT11, CCDC3, EZH2, ABI3BP, RYR3, DOCK9, RBBP8, TULP4, TNKS, ELMO1, EHMT1, PZP, MED12L, CNOT10, ITPA, SLC25A25, CILP, KANK1, TADA2A, DPP6, PSD3, ARPP21, CCNC, JAM2, MALL, MCTP2, DNAH7, EVC2, FBLN2, DYM, GABRA2, SRPK2, CNIH3, ADAMTSL1, RIMKLA, WDR27, KCNH5, LCMT2, SCAMP1, ANKRD11, PLCB1, CTNS, FANK1, GLRA3, MYOCD, HACD4, CDC45, SLC4A4, ANKS1B, ARHGEF7, SETBP1, VPS53, GRID2, PLEKHA3, EPHA7, SMYD4, ZC3H11A, LMCD1, TRPC4, LUZP2, MDM4, LUC7L2, TCF7L1, USP10, LTBP2, CEP55, IL12RB2, DCAF10, SPOCK1, TRIM2, MGAT4C, CNTN3, DAPK1, EFHC1, RERE, PXK, ACSBG2, YTHDC1, COL4A1, ACTN1, FAM78B, ATP9B, ZNF365, GRIK1, UBAP1, CYP4A22, TRARG1, GNAL, CROCC, MSR1, MROH9, ATP8A1, EXT1, ZMIZ1, NDFIP1, TEKT1, NEGR1, GRIK2, CCSER2, UTS2B, BPIFA3, COL18A1, ZNF257, ANXA13, SNRPN, PFAS, GRIN3A, ADGRL3, SACK1B, CORIN, MBNL1, ANKFY1, TMEM51, PON2, AVL9, RECK, TRIM9, HNF1B, BEST3, CDKAL1, PPM1L, TBC1D15, KLHL7, CDH26, ACTN2, ENC1, GLCE, SLC9C2, VPS13D, FBXO15, XRCC4, CTSC, ADAMTS19, NMUR2, LCE1E, ACKR3, SH3YL1, SLC22A3, ATF2, ASCC3, KHDRBS3, RDM1, ADAMTS17, WFDC1, FSTL5, KRAS, PCSK2, TRPV5, JARID2, SLC36A4, PTPN14, CHD9, NTN1, CACNG3, BCL10, ACADS, LINGO2, CDH4, OAS3, MUC4, CHRNB1, GCSH, CDC7, CD226, TXN, SAMD3, SVOP, SLC24A3, SLC16A10, TRPM3, GPS2, TM2D1, VLDLR, CFAP57, USP3, NOL4, RAPGEF1, ADNP, DPAGT1, MYO18B, ITGA8, OR4K5, DLST, TAFA5, ATRNL1, CDYL2, TRPV6, ALDH7A1, TIMP2, APPBP2, SLC39A11, ZZEF1, KIZ, HOMER1, LGR4, ITGB3, NT5DC1, FARS2, GALC, NAV3, HS6ST3, CMTM8, FBXO31, PTPRN2, CBFA2T3, ZNF536, MBTPS1, ZSCAN10, AP1S1, MYH9, DDX6, SVIL, CTNND2, PTPRZ1, ZNF649, POSTN, ZNF75A, ATP13A4, ADAMTS7, PLXNA4, IL18, CRYBG2, PTPRD, GRHL2, ACVR1B, TPM1, HSDL1, TPD52, ARHGAP21, MVB12B, CSF1R, SACS, PCBP3, CHRM3, DENND2B, NCOR1, TXNL4A, AKAP10, TRA2A, COL24A1, SRC, PPP1R13L, YWHAZ, CIITA, ADAM7, SHANK2, PRAMEF1, SOCS5, TTLL7, FAM167A, ABCD3, SUPT3H, EFNA5, DPH1, DNAH12, GRIN2B, CDC42BPB, IMMP2L, WWOX, GADL1, TUSC3, GMPS, FCSK, MED23, ZNF616, CRIM1, PELP1, DIAPH3, RFX7, CADPS, TBC1D22A, SMARCA4, USP44, PAX2, WWTR1, ABCA13, TPD52L1, CDC14B, CHEK1, PHIP, KCNAB2, PHACTR3, CIAO2A, AGL, MON1B, FRMD4A, CACNA1I, SMYD3, PTPN13, APAF1, EIF3H, MYBBP1A, CLDN1, LCLAT1, PCDH10, EBF1, NALCN, ENO3, EML5, KIR3DL1, SNCAIP, TPTE, SEMA3A, TSPAN15, TOPORS, CENPQ, PAX5, STIM2, GNA13, USH2A, STXBP3, COL3A1, TCF20, EBPL, TP53BP2, GLS, KITLG, SMG6, LCE1C, DNM1L, NCAM2, SUGCT, FDX1, PRUNE2, PPHLN1, HGF, U2AF1, PPARA, ZNF614, LACTB, TTBK2, KIF21A, CNNM2, NPAS3, GTPBP4, C1QBP, ENAH, GRM7, SHPK, PSME3IP1, HACE1, HHAT, RIPOR3, RNF4, USP50, HIVEP3, HTRA1, TNFSF12-TNFSF13, CALN1, CLMP, BACH1, PROM1, ADAMTS2, SLC1A1, PAFAH1B1, TDG, SLCO5A1, SYK, NOMO3, SERGEF, DPF3, GALNT1, CADM3, GNA11, WNT2B, POLR2A, DENND1B, VAPB, AJAP1, NDUFB6, PFKM, ZBTB49, SAXO1, PKHD1, MAST2, PRCP, ABCB11, CYTH3, NKAIN3, EYA4, NELFCD, TFAP2D, PBX3, SPAG16, PTGFRN, WSB2, RGS3, PALM2AKAP2, CACNA2D3, IL22RA2, GABRG3, APBB2, ACTL8, POLR3A, TRHR, MYRIP, NAV2, GSE1, GKAP1, ODAD2, EVC, NFASC, GSDME, INTS7, DDC, SCHIP1, PREX1, HUNK, KIF14, PNPT1, SCP2, IRF8, CPEB3, OSBPL6, ADAM22, TGFBR3, PSG11, FN1, PRPF8, TIAM1, ITGA9, BNIPL, ZNF280B, ENOSF1, GPHN, GPAT4, NUCKS1, CREB5, PAPSS2, NLRP1, RNGTT, TTC39B, TP63, SGIP1, ESYT2, NRIP3, RAB23, CYP4A11, ACAP1, CHST11, MAML1, EHD4, MEAK7, ERN1, FMO2, CUBN, SPSB1, CFHR4, CACNA2D1, MYBPC1, DRAXIN, LOXHD1, WDR64, SPIRE2, PDE3A, DNAH11, PSMC1, GPR139, ZBTB16, BBS9, DOP1A
